Source: Rummagene, which extracts columns of genes from supplementary tables. Genes are given as human symbols even where the study used another organism, and not in the table's order.

Genes (6): IL6R CCR5 CXCR2 CXCR3 CCR2 CSF3R
Column: zjw1849.nxml--Receptor
Caption: immune responses by Kupffer cells, circulating macrophages, natural killer (NK) cells, and T cells (**Table II**)  Identities and probable roles of hepatocyte signature set cytokines secreted in NF-κB-dependent manner by hepatocytes but not HepG2 cellsDCs, dendritic cells; RANTES, regulated on activation normal T cell expressed and secretedCCR2CCR1/CCR5CCR5CXCR2CXCR3IL6RCSF3R

Paper: PMC2938121
